Paper: PMC4688091
Gene lists read by software from the paper's tables and supplementary files (Rummagene). Names were converted to human gene symbols, whatever the organism studied; row order is not kept.

Column: v1.xml-Table_III-STAT
Genes (5): STAT1, STAT2, STAT3, STAT4, STAT6
